Paper: PMC10296629
Source: Rummagene, which extracts columns of genes from supplementary tables. Genes are given as human symbols even where the study used another organism, and not in the table's order.

Column: cancers-15-03226.pdf-0-Unnamed_0
Genes (18): BRPF1, RHOG, PRNP, ASS1, CAV1, RETSAT, RELCH, KAT5, RHOF, PECR, SLC43A3, ZNF770, CDC26, DDX10, MED19, TYMS, ANXA4, RFFL
